Source: Rummagene, which extracts columns of genes from supplementary tables. Genes are given as human symbols even where the study used another organism, and not in the table's order.

Genes (8): TNFRSF18, RFC2, TNFRSF9, CD70, BEX2, ITPR1, CD69, HOPX
Column: fimmu-16-1685541.nxml-Table_1-Gene

Genes (856): PCM1, KPNA2, GON4L, KIF22, LSM4, PHLDA1, SAC3D1, THADA, ZFP36L2, RNF213, DUSP5, PABPC1, HSPD1, EIF3L, TMEM106C, HMGN1, TAGAP, RNF19A, AURKA, CD69, ASF1B, PTGER2, NUCB2, DCXR, LRR1, PLCG2, CDK4, TTK, CD248, CYTH4, PTPN7, TIFA, PSIP1, UBA7, CCNB2, CD74, STMN1, TTC14, BDP1, ANP32B, JMJD6, LDLRAD4, TNFSF9, CLSPN, DEPDC1, SCML4, FEN1, FASLG, TNIP3, PRDX3, PLK1, TPI1, CDK2AP2, RRM1, AKAP9, CDKN2C, HSPA1B, ILF3, RAD51, BAG3, MZT2B, RNASEK, SIPA1, CD55, NAP1L4, EZH2, BATF, DGKA, CDC6, AHSA1, ZMYM2, EIF2S3, CDCA8, CRTAM, CENPW, RBBP8, SOX4, RAD51C, ATM, PRPF38B, SLC5A3, RFC5, FOXM1, SH2D1A, DYNLL1, TUBA1C, RORA, BUB1, DHFR, DDIT4, ITPR1, ITK, BRCA2, ITM2B, SLC16A3, S1PR1, BRCA1, AGTRAP, DUT, NCAPG2, NEMF, DLGAP5, CCL4, NUSAP1, BIRC5, POC1A, C12orf75, FGR, RALGDS, CD82, GGCT, WSB1, GADD45B, PMF1, IER2, WDR54, ANXA2, LSM5, TNFRSF4, RASAL3, CD27, BTG1, CARHSP1, MTG1, NSF, CEP55, DNMT1, NCAPG, SNRPB, PAICS, PIM1, THEM4, SHMT2, STK10, RHOC, GOLGB1, EEF1A1, TIMD4, IDH2, TUBB, RGS10, HMGB1, TIMELESS, SOCS3, NCR1, TCIRG1, CDCA2, CENPM, HLA-DQB1, CRIP1, CCNA2, SPINT2, MXD3, UBE2S, HNRNPH1, PGAM1, RAD21, CYC1, SNRPD3, TXNIP, ALKBH7, BHLHE40, USP15, SARNP, TRIM56, PNN, RHOB, MCM2, AREG, ANXA1, SNX3, TSPYL2, METRNL, NUDT21, CYTIP, EBP, CD63, RC3H1, NEU1, FGFR1, SUGP2, XCL2, MCOLN2, KIF4A, TNFRSF1B, FBXO5, NUDC, DDX39A, KDM5A, CCNL2, GSTP1, FLT3LG, CALM3, IMPDH2, JMJD1C, NUDT1, ARHGAP4, HSD17B7, PRC1, MCM3, ATF7IP, NCAPH2, CAMK4, ENO1, UQCC2, TAGLN2, PKMYT1, NRM, CDC45, TCF7, ADTRP, SAMSN1, FAM107B, USP1, NDC80, HMGN2, KIF23, CDT1, TK1, HSP90AA1, YBX1, NME2, ITM2C, CCR7, MGAT4A, CCND3, PDIA6, VDAC1, BARD1, TGOLN2, HLA-DRB5, TIMP1, SYTL2, SH2D2A, HSH2D, SYPL1, NEIL3, RIN3, PLAC8, PTMS, NDUFA7, UXT, CFLAR, SMARCA2, CKS2, DNAJB1, TALDO1, GRSF1, FBXO32, TOB1, PRRG4, KIR2DL4, TNRC6B, LIG1, CCDC167, TIGIT, LTB, IER5, CYCS, MCM10, PSMC3, S100PBP, HADH, SIVA1, PSMB6, HSPB1, PPID, BTG3, RBPJ, ITGA6, SPRY2, BACH2, SEC11C, NCR3, SRGN, BANF1, IFITM2, OXNAD1, MND1, ADD3, SLFN5, DCTN3, LAIR2, HNRNPA3, GMNN, KIR2DL1, LY9, EML4, ID2, ST13, RFC4, TMEM204, VIPR2, ANXA5, FAM53B, CHD3, CCNL1, CDKN3, PPP6R2, TXNDC17, CCNB1, HLA-DQA1, HLA-DPB1, GAK, MARK3, GPR183, MCM4, BIN2, MYCBP2, RALY, ARHGAP19, HMGB3, IFITM3, KAT6A, RGCC, DUSP4, SHCBP1, MAD2L2, ACOT7, C1orf162, HELLS, CDC42EP3, TTF2, DNAJB4, FOS, GBP2, SAE1, THOC3, SPAG5, GNG5, TC2N, CDK12, FMNL1, PMAIP1, LITAF, PDCD5, PRMT2, ZRANB2, ANKRD44, SLBP, RNASEH2A, HSPE1, TSPYL4, PREX1, PLP2, NR4A1, DUSP1, JUNB, KIR3DL1, S100A4, CBX5, CAPN12, ESCO2, PRF1, KIF14, CENPE, PSMD8, CD28, SNRNP25, ASCL1, UBE2T, FXYD2, TSHR, CENPH, SETD5, KIF20B, STMN3, CREM, TYMP, HMMR, SMC1A, CST7, FXYD5, SKA2, TACC3, BCL3, IFI27L1, RAN, DNAJC9, COX6A1, DCTPP1, SNRPC, LMNB1, PIK3IP1, SNAP47, CTLA4, SPC24, HLA-DRA, KLRC3, CLK1, GGH, ORC6, CDK5RAP3, KLRC4, MIF, HERPUD1, IQGAP1, BIRC3, RACGAP1, CHEK1, CDK2, NCF1, ARID1B, VIM, KIF2C, EEF2, PMCH, ITGA1, ILF2, EEF1G, DNAJB6, CTSB, POLD1, BACC1, PTPN22, AP2S1, TROAP, SSRP1, TFDP1, UBC, NAB1, DOK2, SNRPE, HMOX1, NMB, HJURP, PDCD1, NCAPD3, ADAR, TNFRSF9, GZMB, UBE2F, MYADM, PPP1R15A, CHORDC1, PTPN1, HLA-DQA2, STAT3, SRSF7, NOSIP, SYNRG, TAF7, CCL3, ERAP2, KIR3DL2, GEM, RPA3, DTYMK, MTHFD2, CCDC117, HMCES, SYNE2, COX5A, CTNNAL1, RNASEH2C, FLNA, NFKBID, ZNF638, CENPF, ZNF331, RASGRP2, LDHB, GZMA, MT2A, HLA-DPA1, TPT1, NDFIP1, SPATA13, NELL2, CMC1, RSL1D1, TIMM10, SMCHD1, PLEKHA2, AHI1, SMC4, NPM1, MELK, FAM111B, DEPDC1B, SYTL3, RUVBL2, UBB, TSC22D1, LILRB1, MACF1, YWHAE, LMNB2, CCL5, GOLGA4, RFC2, TCF19, ARHGAP11A, CDCA3, CDK1, VPS13C, TNFRSF18, SORL1, MAP1LC3A, RABGAP1L, PFDN5, JUND, LAIR1, SPATS2L, CDC20, PIK3AP1, NUCKS1, HAVCR2, TMEM123, PTPRCAP, LGALS3, CCT5, TRAF5, CELF2, HSPA4, KLRC1, NASP, SRSF2, DNAJA4, WNK1, PSMA2, DBI, ERN1, KLF2, DNAJA1, CD70, HMGB2, CNIH1, CFL1, FNBP4, CAPG, CCDC34, RBX1, HSPH1, NIN, SYNGR1, USP34, ARPC1B, PPP1R2, ZFAND2A, AQP3, MATK, EIF3E, EIF4B, GYG1, TESC, ICOS, LSM3, HELZ, SARAF, GZMH, JUN, MYBL2, RASD1, MAL, C21orf58, ZWINT, ANP32E, KLF3, CKAP5, KLRD1, CASP8, GZMM, MAD2L1, MCM5, KIF20A, BPGM, GTSE1, KIF15, SOD1, AZIN1, IL2RB, SMC2, ABLIM1, SLC25A5, CISH, PSMB2, RASSF4, INCENP, KNSTRN, GNAS, NR3C1, FDPS, CTSD, DEK, CH25H, TNFSF4, TXK, DDX6, IL7R, NKTR, TCP1, SH3YL1, RAB27A, PCNA, HDGF, TOMM7, ITGA4, SKA3, CKAP2L, RANBP2, CCT4, LAYN, CHAF1A, ERGIC1, PDE3B, BCL2L12, RAPGEF6, E2F1, CTSW, LRBA, FBL, TRERF1, CXCR6, DEDD2, TBCD, OIP5, CORO1A, UBE2B, TYMS, PARP8, CDCA7, PASK, NCAPH, SERPINH1, LEF1, IGFBP4, NSD1, MYC, SLA, HIRIP3, ARPC5, STK4, FOXP1, PFN1, FKBP5, KIF11, EIF4A1, GNA15, PIK3R6, NME1, RHBDD2, GZMK, RRM2, PIM3, ATAD5, AHCY, CLIC3, DTL, IFNG, GAPDH, PTPRC, MBP, YWHAQ, SMC3, CENPN, MLLT6, SESN3, SLC43A3, GINS2, EIF5, COMMD6, HUWE1, SNRPD1, ZBED2, TOP2A, FOSB, SNRPG, DDX17, NACA, TPM4, HLA-DRB1, UBE2C, MZB1, HSPA6, SFI1, CPNE2, ABHD17A, CCNF, CDCA4, ANKHD1, ATXN1, SRSF3, ACTN1, PTMA, BEX2, COTL1, CDCA5, GMDS, TSC22D3, MS4A6A, LDHA, SPC25, ANKRD37, TMIGD2, ASPM, SERPINB1, GYPC, SPTAN1, YEATS4, MBNL2, CD52, PKM, UHRF1, PTGDR, MKI67, APBA2, LMO7, NCAPD2, STIP1, PHF19, ABCA2, LEPROTL1, NUMA1, FKBP1A, MZT1, NKG7, CTSA, TUBA1B, PA2G4, ANAPC11, ANLN, XCL1, APOBEC3B, ITM2A, PTPN6, S100A10, IKZF1, PTP4A2, ICAM2, HNRNPA2B1, ZDHHC12, IFITM1, CACYBP, RCSD1, MCM6, PSMB3, IL32, TMPO, DGKZ, TUBG1, ZFP36, CENPK, PRP4K, VDAC3, LGALS1, HSPA8, BUB1B, ATF3, VRK1, CXCL13, LUC7L3, ECT2, ABCC1, CENPU, TXN, YWHAH, SQSTM1, RBM25, SAMHD1, CENPA, GLUL, AURKB, FKBP4, EIF5A, CKLF, MT1E, VCAM1, ACAP1, COX8A, CSF1, BCAT1, MTHFD1, PTGES3, AIF1, PPIA, FAM177A1, CAV1, MCM7, ALOX5AP, CHD2, TMEM259, IL10, CHI3L2, PGM2L1, KLRC2, NDFIP2, BPTF, SNX9, BTN3A1, CD48, FUT7, HNRNPAB, UQCRC1, KIFC1, RELB, LAT2, RGS2, PRDM1, LDLRAP1, NAP1L1, RBM6, MAF, FAM3C, GGA2, BOD1L1, TUBB4B, RANBP1, PSMA7, APOL6, IGFLR1, ARL6IP1, ANXA2R, ACAT2, CREBZF, GNLY, RSF1, LAG3, AP3S1, CBX3, TRABD2A, RBM33, BLOC1S1, FCGR3A, FANCI, TLN1, CKS1B, SON, NUF2, ATAD2, MYL6B, EGR2, PNISR, SELL, INPP4B, MED30, CADM1, EEF1B2, MCTP2, PSME2, AOAH, ATRX, CHCHD2, HSP90AB1, RAD51AP1, HOPX, CCDC88B, PTTG1, RILPL2, HSPA1A, ERH, BIN1, IKZF3, IRAK4, TPX2, FABP5
Column: DataSheet1.xlsx-Table_S5-Table_S5_Univariable_Cox_regression_analysis_of_cluster_markre_genes_in_NCICCR_cohort_related_to_Figure_3

Genes (95): CDC50A, ARID1A, TNFRSF14, GNA13, TP53, SPEN, H3C8, SOCS1, EGR1, H2AC17, H1-5, EP300, IRF4, MPEG1, MYD88, CD70, CXCR4, KRAS, DDX3X, TET2, KLF2, EZH2, MGA, B2M, CD79A, PTEN, FOXO1, ITPKB, SGK1, CD83, KMT2D, NFKBIA, BTG1, S1PR2, NFKBIE, RHOA, CD58, CIITA, ID3, BCL10, P2RY8, DTX1, LTB, POU2F2, EBF1, NOTCH2, FAT3, H2AC11, PIK3R1, STAT3, BRAF, PAX5, MAP2K1, IKZF3, CD79B, BCL2, KMT2C, NF1, PTPRC, POU2AF1, CREBBP, BLM, FAT4, PIM1, NOTCH1, H1-3, PRDM1, BCL7A, CARD11, STAT6, H2BC5, H1-4, ROBO1, H3C2, SMARCA4, CCND3, CDKN2A, BTK, ZFP36L1, KLHL6, SRSF2, XPO1, RB1, MYC, H1-2, ETV6, FAS, BTG2, IRF8, H2AC6, MEF2B, TBL1XR1, DNMT3A, TNFAIP3, BCL6
Column: DataSheet1.xlsx-Table_S6-Table_S6_Comparison_of_gene_mutation_frequency_among_risk_score_groups_in_the_GSE181063_Cohort_related_to_Figure_5

Paper: PMC12740938
